Paper: PMC8289993
Gene lists read by software from the paper's tables and supplementary files (Rummagene). Names were converted to human gene symbols, whatever the organism studied; row order is not kept.

Column: 41598_2021_Article_94163.nxml--Parameter
Caption: differentially overexpressed genes in each cluster in control (Table 2) and PAH samples (Table **3**)  Top ten upregulated genes in PAH clustersTOP2AUBE2CKIF18AMKI67NEK2PSRC1NUF2CKAP2LCENPFSPC25DTLMCM4MCM10TUBA1BGINS2CDT1E2F1MCM5TNFSF10PPP1R16BCSGALNACT1CXCR4TM4SF18RASGRP3DEPP1CCL14RGCCSULF2CHST1VWFNID2HOXB5PLA2G4CITGA10FRMD3AKAP12CNTNAP3BCDC42EP5HSPG2PGFCAMK2N1
Genes (40): AKAP12 ANKRD1 APLN CD200 CENPF CHST1 CKAP2L CLIC3 CNTNAP3B CSGALNACT1 CXCR4 DDIT4L DEPP1 FRMD3 FSTL3 HHIP HLX ITGB3 KIF15 KIF18A LIPG MGP MKI67 NEK2 NID2 NOTCH4 NUF2 PDGFB PEG10 PGF PLA2G4C PLAT PSRC1 PTX3 RASGRP3 RGCC SPC25 TGFBI TOP2A YPEL2

Column: 41598_2021_Article_94163.nxml--Gene_ID
Genes (41): AKAP12 CAMK2N1 CCL14 CDC42EP5 CDT1 CENPF CHST1 CKAP2L CNTNAP3B CSGALNACT1 CXCR4 DEPP1 DTL E2F1 FRMD3 GINS2 HOXB5 HSPG2 ITGA10 KIF18A MCM10 MCM4 MCM5 MKI67 NEK2 NID2 NUF2 PGF PLA2G4C PPP1R16B PSRC1 RASGRP3 RGCC SPC25 SULF2 TM4SF18 TNFSF10 TOP2A TUBA1B UBE2C VWF
